Paper: PMC13500893
Gene lists read by software from the paper's tables and supplementary files (Rummagene). Names were converted to human gene symbols, whatever the organism studied; row order is not kept.

Column: GENR-2026-3406375-s008.docx-0-Outcome
Genes (5): MPO ELANE LCN2 IL6 TNF
